Paper: PMC8806609
Gene lists read by software from the paper's tables and supplementary files (Rummagene). Names were converted to human gene symbols, whatever the organism studied; row order is not kept.

Column: KBIE_12_1947065.nxml--ID
Caption: NID2, ZEB2, COL15A1, COL16A1, and DDR2. The information of hub mRNAs was shown in **Table 4**  The table shows the information of hub mRNAs, the information of hub mRNAsGJA1SNAI2P4HA1VCANMEF2CNID2ZEB2COL15A1COL16A1DDR2
Genes (20): A2M, COL15A1, COL1A2, CTSK, DCN, ENPP2, HBB, HLA-DRA, IBSP, KRT18, LRRC15, LUM, LYZ, MAFB, MGP, MMP9, MXRA5, OLFML2B, SELENOP, SPP1

Column: KBIE_12_1947065.nxml--mRNAs
Genes (10): CCN2, CDH11, COL1A1, COL1A2, COL4A1, COL5A1, FOS, MMP2, SPP1, TWIST1

Column: KBIE_12_1947065.nxml--mRNAs_1
Genes (10): COL15A1, COL16A1, DDR2, GJA1, MEF2C, NID2, P4HA1, SNAI2, VCAN, ZEB2
